Paper: PMC5435578
Source: Rummagene, which extracts columns of genes from supplementary tables. Genes are given as human symbols even where the study used another organism, and not in the table's order.

Column: main.nxml--Gene
Caption: variants in the TET2, BCOR, GATA2, CDKN2A, NOTCH1, TP53, CBLC, ASXL1 and BCORL1 genes (**Table 1**)  Missense variants identified by NGS in an ET caseGATA2TET2CDKN2ANOTCH1TP53CBLCASXL1BCORBCORL1
Genes (9): ASXL1 BCOR BCORL1 CBLC CDKN2A GATA2 NOTCH1 TET2 TP53
